Paper: PMC11910010
Gene lists read by software from the paper's tables and supplementary files (Rummagene). Names were converted to human gene symbols, whatever the organism studied; row order is not kept.

Column: 12974_2025_Article_3401.nxml-Table_1-Human
Genes (12): AKR1B1 AKR1B10 ALDOA ALDOB ALDOC GCK HK1 HK2 HK3 SLC2A1 SLC2A5 SORD
